Paper: PMC4694947
Gene lists read by software from the paper's tables and supplementary files (Rummagene). Names were converted to human gene symbols, whatever the organism studied; row order is not kept.

Column: oncotarget-06-26716.nxml--Unnamed_0
Caption: with major psychiatric diseases and unaffected controls using the SNCID (sncid.stanleyresearch.org/). A total of **1**  Correlations between expression levels of isoforms of 5-HT receptors and APBA2 in the hippocampus of individuals with depression and unaffected controlsHTR1FHTR2AHTR3AHTR4HTR5AHTR6HTR7
Genes (7): HTR3A, HTR6, HTR2A, HTR7, HTR4, HTR1F, HTR5A
